Paper: PMC11326214
Source: Rummagene, which extracts columns of genes from supplementary tables. Genes are given as human symbols even where the study used another organism, and not in the table's order.

Column: NIHPP2024.08.08.606661v2-supplement-1.pdf-2-Entrez_Gene_Symbol
Genes (18): AKT2 BTK ALK AXL AURKB CDK7 CDK19 CDK3 BRAF COQ8A CDK2 BMPR2 ABL1 AKT1 AURKA CHEK1 CDK9 ACVR1B

Column: NIHPP2024.08.08.606661v2-supplement-1.pdf-3-CSF1R
Genes (22): JAK2 GSK3B ERBB2 FLT3 MAPK3 PTK2 MAPK9 IKBKB JAK3 CSNK1D ERBB4 FGFR2 EGFR FGFR3 MAPK8 CHUK DYRK1B INSR DCLK1 IGF1R CSNK1G2 EPHA2

Column: NIHPP2024.08.08.606661v2-supplement-1.pdf-4-MAPK10
Genes (21): MAP2K2 PAK2 MAPK14 MAP3K4 PAK4 STK11 CDK16 PAK1 KIT PDGFRA PIK3C2B MKNK2 MAPK11 PDPK1 MAP2K1 MAPKAPK2 MARK3 MKNK1 MET MAP3K9 PDGFRB

Column: NIHPP2024.08.08.606661v2-supplement-1.pdf-5-PIK3CA
Genes (23): PIM2 TGFBR1 ROCK2 PLK3 NUAK2 RIOK2 SRC PIM3 PLK4 TYK2 PLK1 NTRK1 RPS6KA3 SRPK3 PIK3CG TEK PRKACA PIM1 TSSK1B RAF1 RET PRKCE ULK2
